Paper: PMC5256095
Source: Rummagene, which extracts columns of genes from supplementary tables. Genes are given as human symbols even where the study used another organism, and not in the table's order.

Column: srep40780-s4.xls-Gene_List-Unnamed_1
Caption: Supplementary Table S3
Genes (61): ADGRB1, AFG1L, ALDH9A1, ANXA4, ANXA6, ARNT2, BRINP3, CCND3, CDKN1A, CHPF2, CHRFAM7A, CPLANE1, CRACR2B, CWF19L1, CYGB, DISP1, DLGAP1, DRAM1, EHHADH, FCHO1, GDF15, GDI2, GFAP, HSPA12A, IL4R, MPIG6B, MYB, NKD2, NOL4, NPDC1, PACRG, PDE8A, PIR, PLAAT3, PPP3CC, PTPRN, RARRES2, RFX2, RPL3, RPLP1, RPS8, SEMA6B, SESN2, SLC8A2, SLCO4A1, SNAP91, SPATA18, STAT6, STX3, SYN3, TCP1, TJP3, TMEM107, TNS1, TNS3, TSGA10, VWCE, ZMAT3, ZNF354B, ZNF565, ZSCAN5A

Column: srep40780-s3.xls-Protein_list-Unnamed_1
Caption: Supplementary Table S2
Genes (433): AASS, ABAT, ABI2, ACACA, ACAD9, ACADVL, ACO2, ACP2, ACTN3, ACTR1A, ACTR2, ADAMTS18, AK1, AKAP13, AKAP9, ALYREF, ANGPTL8, ANKFY1, ANKK1, ANKRD24, ANLN, ANP32A, ANP32E, ANXA1, AP2B1, APEX1, API5, APPL2, ARF3, ARF4, ARHGAP33, ARHGEF11, ARHGEF19, ARPC2, ASAH1, ATAD3A, ATP1A3, ATP1A4, ATP5F1C, ATP5MG, ATP6V1A, ATRX, B4GALNT4, BCAR3, BCAT1, BCCIP, BICD1, BMS1, BPTF, BRCA1, BTF3L4, C1QBP, CA2, CAPZB, CCAR2, CCDC136, CCDC146, CCDC175, CCNE2, CDAN1, CDH2, CENPE, CENPF, CERT1, CFTR, CGN, CKAP4, CKB, CLASP1, CLPX, CLTCL1, CNOT12, CNTRL, COG2, COL12A1, COL4A1, COL6A3, COPB1, COPG2, COPS3, CORO1C, COX5A, CPNE3, CPNE9, CRB2, CREBBP, CRYZ, CSDE1, CSK, CSTF3, CUL2, CUL4A, CYB5R3, CYCS, CYRIB, CZIB, DBT, DDX19B, DDX6, DECR1, DENND2A, DENND4B, DGCR8, DHFR, DNAH2, DNAJA1, DNPH1, DOCK4, DPF2, DRG1, DSCAM, DSCAML1, DYNC1H1, EDC4, EEF1A2, EHBP1L1, EIF2A, EIF2AK4, EIF2S3, EIF3C, EIF3H, EIF3I, EIF5, EIF5A, EIF6, EMC1, EPB41L2, EPRS1, EPS15L1, ERBB2, ERCC6L2, ERP44, ESYT1, ETFA, F5, FABP5, FANCA, FANCD2, FARSB, FAT1, FBXL2, FBXW7, FERMT3, FKBP3, FKBP9, FOCAD, FUBP1, GANC, GBF1, GIT2, GMPS, GNA13, GNPDA2, GPHN, GPR85, GRPEL1, GSS, GTF2I, GTF3C1, GUCY1B1, H2AC18, H3C15, HCFC1, HDAC7, HDLBP, HELZ, HERC2, HIP1, HMGB3, HNRNPDL, HP1BP3, HPX, HSD17B12, HSDL2, HSPA1A, HSPG2, IARS1, IGDCC3, IQGAP2, ISOC2, ITGB1, ITGB4, ITIH3, KDM1A, KIAA0586, KIDINS220, KIF14, KIF1A, KIF20A, KIF2A, KIRREL3, KLC1, KRT1, KRT10, KYAT3, LBR, LIN28A, LIPE, LMNB2, LMO7, LONP1, LOXHD1, LRCH2, LRRC40, LRRC9, LRRK2, LSM1, LSS, LUC7L2, MAD1L1, MAP4, MAP4K4, MAPK3, MARCKSL1, MCM2, MCM3, MCM6, MED23, METTL25, MLEC, MLH1, MLH3, MPRIP, MRC2, MRE11, MRPS22, MSH2, MTCH1, MTTP, MYH11, MYH14, MYH15, MYH9, MYO18B, MYO1A, MYOM2, NAA15, NAP1L1, NARS1, NCAPD3, NCBP1, NCKAP1, NCOR2, NDNF, NDUFS1, NEB, NEFL, NEK9, NISCH, NIT1, NLRP12, NLRX1, NOP56, NPHP3, NPM1, NRCAM, NRDC, NUCB1, NUCB2, NUCLEOLIN, NUDCD1, NUP214, NXN, OSBPL8, PA2G4, PARK7, PCBP2, PCLAF, PDCD4, PDE4DIP, PDHB, PDIK1L, PEAK1, PECR, PEPD, PES1, PFDN6, PFN2, PIP4K2B, PKD1L3, PKN1, PLXNB2, PLXNC1, PMFBP1, PNPT1, POLR2D, POMGNT1, PPIF, PPIL1, PPP1CC, PPP2R2D, PPP4R1, PPP4R4, PPP6R2, PRCP, PRIM2, PRPF8, PRUNE2, PSD, PSMA2, PSMA3, PSMA4, PSMB1, PSMB3, PSMB4, PSMB6, PSMC1, PSMC2, PSMC3, PSMD2, PSMD6, PSPC1, PTBP1, PTCD3, PTPRF, PYGB, RAB1A, RAB2A, RAB2B, RAE1, RAN, RAP1B, RBM20, RFC5, RHOT2, RIC8B, RIPOR1, RNPEP, RPL15, RPL27A, RPL28, RPL5, RPS10, RPS15, RPS15A, RPS16, RPS2, RPS6KA1, RPS6KA5, RPS6KC1, RPS7, RRBP1, RTN4, RUFY3, RYR1, RYR2, SACS, SAMD9, SATB2, SCYL2, SDHA, SEC23B, SEC23IP, SEC24C, SEPTIN4, SEPTIN8, SERPINB9, SF3B4, SFPQ, SHMT1, SHOC2, SKI, SLC25A11, SLC25A3, SLC5A8, SMARCC1, SMG1, SND1, SNRPE, SNTA1, SORD, SPG11, SPICE1, SPTBN2, SRSF7, STARD9, STIL, STXBP1, SUPT6H, SYMPK, SYNE2, SYNE3, TAGLN2, TAGLN3, TBC1D9B, TBCB, TCOF1, TCP1, TEKT5, TET2, TET3, TG, TLE1, TLN2, TLR4, TMED9, TMPO, TOLLIP, TOMM70, TPD52L2, TPP2, TRIM69, TRIO, TSHZ2, TSLIG3B, TSSK4, TTC21A, UBA6, UBE2O, UBE2T, UBXN7, UROD, UVRAG, VCL, VPS13A, VPS13D, VPS26A, VPS36, VPS4A, WDR1, WDR19, WDR5, WIZ, XIRP1, XIRP2, XPO1, YWHAB, YWHAG, ZFYVE26, ZNF292, ZNF462, ZNF638, ZSWIM8
